Paper: PMC3583827
Source: Rummagene, which extracts columns of genes from supplementary tables. Genes are given as human symbols even where the study used another organism, and not in the table's order.

Column: pone.0057344.s003.docx-0-Gene_name
Caption: DMP1, ALPL, SPARC,PPARγ2, MYOD, BMP2, ANK and COL1A1 were designed using Primer 3 [29] (**Table S1**)  Primer sequences used for PCR and real-time PCR analysis of the eleven genes, and amplicon lengths. (DOCX)  Click here for additional data file
Genes (11): IBSP, GAPDH, COL1A1, DMP1, SPP1, BGLAP, MYOD1, SPARC, BMP2, MEPE, ALPL
